Source: Rummagene, which extracts columns of genes from supplementary tables. Genes are given as human symbols even where the study used another organism, and not in the table's order.

Genes (23): IVNS1ABP, PTEN, RHOT1, NOTCH1, BTG3, PRRX1, ELAVL1, NFKBIA, HMGB1, PDCD4, STAT3, MTDH, NSUN2, RB1, ALKBH5, SKA2, AKT1, WNT1, TIMP2, SNAI1, FGF9, MTA1, EPHB3
Column: cancers-16-00054.nxml--Target
Caption: cells, such as proteases, signaling pathways, genetic alteration, TME, and ncRNAs (Table 1 and **Table 2**)  The summary of factors affecting the invasion of gastric cancer (excluding ncRNA). cnRNA = non-coding RNA, EMT = epithelial–mesenchymal transition, GC = gastric cancer, Treg = regulatory T cell, PAR1 = Proteinase-activated receptor1, RhoGDI2 = Rho GDP differentiation inhibitor 2, ADMA = asymmetric dimethylarginine, HIF-1α = hypoxia-inducible factor-1α, NF-κB = nuclear factor-kappa B, PI3K = phosphatidylinositol-3 kinase, mTOR = mammalian target of rapamycin, FAK = focal adhesion kinase, BAG4 = Bcl2-associated athanogene 4, CEACAM6 = Carcinoembryonic antigen-related cell adhesion molecule 6, CSNK2 = casein kinase II, STAT3 = signal transducer and activator of transcription 3, GDF15 = growth differentiation factor 15, S100A16 = S100 calcium-binding protein A16, CRYABZ = Alpha B-crystallin, CHIP = carboxyl terminus of Hsc-70-interacting protein, ZBTB20 = Zinc finger and BTB domain containing 20, TGF-β = Transforming growth factor-β, TRPV2 = transient receptor potential vanilloid 2, DACH1 = Dachshund homolog 1, TAF15 = TATA-box-binding protein-associated Factor 15, MAGI1 = membrane-associated guanylate kinase inverted 1, MMP = matrix metalloproteinase, uPA = urokinase-type plasminogen activator, uPAR = uPA receptor, CAF = cancer-associated fibroblast, TME = tumor microenvironment, BM = basement membrane, FAP = fibroblast activation protein, IQGAP1 = IQ motif-containing GTPase-activating protein 1, ATP5B = adenosine triphosphate synthase F1 β subunit, ↓ = downregulation; ↑ = upregulation, N.A. = not applicableCollagen type IVα1ROCKPAR1RhoJG17E (RhoA mutant)RhoGDI2CCT5Capn4ADMAHIF-1αPTENBAG4CEACAM6CSNK2gastrokine2GDF15leptinADAMTS16ADAMTS19CRYABZCHIPZBTB20TRPV2S100A4inhibin βA (TGF-β superfamily)NNMTDACH1SIRT2TAF15MAGI1GNB4,FBXW5MMP-1MMP-2MMP-7MMP-9MT1-MMPuPARCXCL12CXCL5CXCL10/CXCR3TNF-α and IL-1βIL-33IL-23DDOST, GNS, NEDD8, LOC51096, CCT3, CCT5, PPP2R1B, and two ESTs.UBQLN1, AIM2, USP9XCDH17 and APOEIQGAP1IQGAP3ZYXDPP4, OLFM4, CLCA1, SI, MEP1A.CAFsFAP (CAF marker)ATP5BNDRG1semaphorin 5A

Paper: PMC10778111
